Gene lists read by software from the paper's tables and supplementary files (Rummagene). Names were converted to human gene symbols, whatever the organism studied; row order is not kept.

Genes (6): CCR2 CCR5 CCR6 CCR7 CXCR3 SELL
Column: 20030235.nxml--Unnamed_0
Caption: analyzed with antibodies to different chemokine receptors and adhesion molecules. Data are reported in **Table I**  Chemokine Receptor, CD45RO and CD62L Expression on Subsets of Vδ2+ T CellsCXCR3CCR2CCR5CCR6CCR7CD62LCD45RO

Paper: PMC2194087
